Source: Rummagene, which extracts columns of genes from supplementary tables. Genes are given as human symbols even where the study used another organism, and not in the table's order.

Genes (5): BRAF TP53 PTPN11 PDGFRA PIK3CA
Column: v1.xml-Table_2-Gene_Name

Paper: PMC6555144
